Paper: PMC3471384
Source: Rummagene, which extracts columns of genes from supplementary tables. Genes are given as human symbols even where the study used another organism, and not in the table's order.

Column: v1.xml-Table_1-activating_receptor
Genes (11): KIR2DL1, KIR2DL2, KIR2DL3, KIR2DL4, KIR2DS1, KIR2DS2, KIR2DS4, KIR3DL1, KIR3DS1, KLRF1, KLRK1
